Paper: PMC3210641
Gene lists read by software from the paper's tables and supplementary files (Rummagene). Names were converted to human gene symbols, whatever the organism studied; row order is not kept.

Column: v1.xml-Table_1-Gene
Genes (8): SUCLA2, TK2, DGUOK, RRM2B, POLG, MPV17, TYMP, SUCLG1
